Paper: PMC11167656
Gene lists read by software from the paper's tables and supplementary files (Rummagene). Names were converted to human gene symbols, whatever the organism studied; row order is not kept.

Column: fpls-15-1375506.nxml-Table_1-Abbr
Genes (5): BTN1A1, MVD, NAMPT, NFASC, TH
